Source: Rummagene, which extracts columns of genes from supplementary tables. Genes are given as human symbols even where the study used another organism, and not in the table's order.

Genes (203): DES, ARF1, REEP2, COL4A1, CORO6, MYO5A, CCDC50, ALDH7A1, AHCTF1, LGMN, DYNC1I2, HTRA3, ENO2, RNF113A, NAP1L1, PYM1, FBLN2, COA6, ATP11B, UBE2V1, ATP12A, URB1, BAD, VCAN, MACROD1, TNC, FGF12, RHOF, IPO8, ITGB1BP2, GDAP2, TXLNB, FHOD3, LAMA1, RASAL2, POMGNT2, MIEF1, YY1, NEBL, KRT5, MYH10, HAPLN1, APOC3, CSPG4, AK6, ANGPT1, OAT, ADAMTS15, HMGN5, IMP3, MAGED1, ARF4, DENND5B, YBX3, RSF1, SNX8, SCN5A, NBPF14, UQCC5, MYH11, CAND2, EXTL2, TMEM115, EML4, ANP32E, RYR1, MYH13, SNCA, SLC5A6, ATP1A1, GCC2, APOH, INTS10, SMAD4, TNNI3, PCIF1, VPS41, MAVS, LRRFIP2, NARS2, MVB12A, PPARD, AFM, MRAS, CTSZ, SOD3, TTC5, CLEC3B, KCTD10, GOLGA1, LAMA3, SQSTM1, SYNCRIP, GAA, PAPSS2, TMEM50A, A2M, FHIP2A, GPC1, A1BG, SLC1A4, CAVIN4, NKAP, NFXL1, RMND5A, DPYSL4, AKAP8, TRIM72, RBPMS, NAV1, F10, MRPL27, LAMA5, ACTN1, GFAP, ISCA1, COMMD3, CKB, TSC22D1, MYLK3, MYL7, BMS1, GLRX5, RDH13, BPHL, VAMP2, DCAF6, ATP2B4, ITSN2, RBPJ, CAND1, TIMP2, BIN3, KRT1, KRT2, ARL6, LGALS3BP, SYNPO, AEBP1, TF, KRT3, CCDC9B, DPYSL3, TRRAP, SGTA, TOM1, KTN1, CDH2, DNAJB1, AHSG, PDK1, THOC7, TRMT1, AHNAK2, STX2, NPPA, ARFIP2, TPCN1, TMEM63A, KLC1, UBQLN1, KLHL13, KRT6A, TXNDC15, TMED3, HACD2, ATG4A, NUDT10, FAT3, AGAP1, AGAP3, UBQLN2, GAP43, CDYL, NECAP2, CIRBP, PAFAH2, SEMA4B, SPAG7, YBX1, TP53I11, SIRAL1, ALAS1, MAN1A2, LSM14A, NUP58, MLF2, MYZAP, RBM27, UTP11, TRIM33, TM7SF2, FUBP1, HECTD4, SCPEP1, SMPD1, TMF1, F8A3, MMP15, PROCR, MYH9, VCAM1, MYH3
Column: mmc2.xlsx-2A-Unnamed_11

Genes (76): ANXA1, F2, PAPPA, ISYNA1, HSP90AB1, SMARCA4, THBS1, GLS, UBL5, A2M, MYH6, CDKN1B, POPDC2, CAV1, LMO7, HSP90B1, APOA1, MYH7, ITGA6, TGFB1, PPP1R2, GC, U2AF2, NT5E, BSG, PSIP1, SERPINF2, FLT1, LTF, NPPA, RPS27L, CXCL12, ANGPT2, AFP, FBLN1, DES, SOD2, AKT1, FN1, HSP90AA1, HEATR1, PCSK6, MMP2, HNRNPA2B1, ILK, ITIH2, AHSG, HMGB1, SQSTM1, TMED2, MIF, SDF4, HBB, ITGB1, NAGLU, TF, CALR, ACTG1, ANXA2, ALB, UBE2G1, TBC1D10B, VEGFA, RBM20, CAPN1, GJA1, PPIL4, HBA1, STAT3, HAUS4, PKM, CTSL, HSPB1, PRMT1, HDAC2, EIF4A2
Column: mmc2.xlsx-3A-Unnamed_11

Genes (963): FILIP1, MRPL39, SIRT5, CCDC9B, PDK3, CTNNA3, MTFMT, A2M, SNCA, CCDC47, NME4, FKBP9, SMARCA2, PLBD1, ARHGAP17, RCCD1, PDE6D, RAB3GAP1, PKN2, PRDX4, PDIA5, MARS1, CD46, CKM, ANXA7, CAVIN4, SLC3A2, SERPINE1, MRPS33, PSMB7, NPEPPS, HMGCS1, DTNA, ANXA3, DDOST, NAP1L1, SPHKAP, PIP5K1C, ACADS, ATP6V1G2, SDF2, TM9SF4, SNX1, GFER, CLUH, PSMD4, SDHB, PDHB, RNF31, SH3BGR, FASTKD4, ACOX1, BTF3L4, STX2, DSP, WIPI2, UBQLN1, KCTD10, H2AC12, PTGR1, PRDX6, IDH3G, SFXN4, CAST, NFS1, MRAS, RAB3GAP2, GALE, CCDC51, CCDC6, CD47, EIF3J, LGALS3BP, HERC1, DCTN5, HYOU1, EXOC3, AUH, MYH10, TMED10, LGALS8, PC, PMEL, ATP2B1, SLC17A5, TMEM43, CUL4A, CEND1, CACHD1, NCAM1, GANAB, DNAJC13, NT5E, DNAJA1, RDH13, NDRG4, STRN, DYNC1I2, ARL8A, GDI2, ABHD6, PDE12, DDB1, AP1B1, HYCC1, ABCF1, ATP6V1D, OXSR1, ANP32B, GPC1, CLPTM1L, MESD, CPPED1, ANP32E, PFKL, CAP1, RRP1, TSLIG3B, LAMA2, BAG5, HSDL2, PDP1, SRSF10, DCTN4, GDPGP1, LSM6, TUFM, OGDH, LMOD2, VPS41, SDR39U1, BZW1, MACROD1, OAT, GLB1, HSPA1A, SCN5A, CDK16, EIF2B2, SORBS2, PREX1, SLC2A1, LYPLAL1, SLIRP, MTHFD1, MLF2, SNTB2, TXNDC15, AKAP13, MARK2, PCCB, SUMF1, GLUD1, ANXA2, IDH3A, HP1BP3, FAT1, CPT1A, GDI1, ISOC1, EPHA4, TMEM109, PSMD6, CNN1, ACTN2, MAPKAPK3, ATP2B4, LMCD1, COQ8A, MSRA, SMAD4, SLC2A3, SLC25A13, APOC3, SERPINB8, ATG4A, PSMD1, NHLRC2, HTRA3, MICAL3, DPY30, AHNAK, DRG1, MIF, ABHD11, VCAM1, IDH3B, RUVBL2, PSME1, RPS27, MSRB2, HECTD4, MRPL27, RUFY3, AK4, APOL2, CPSF6, ARPC5L, ECSIT, GLRX5, CLDN6, TNNI1, PALLD, BPHL, RBFOX2, HOMER1, ITGA1, HEBP1, VAPB, TBC1D24, RBPJ, CDK11A, MTDH, MAP2K1, MAP7D1, POLDIP2, USP24, EIF3G, P4HB, PSMA6, RAB11FIP5, IKBIP, CTNNA1, VDAC1, PRCP, CLEC3B, ATP5PO, ITGB1BP2, VIM, MRPS10, ATP5F1B, CAPRIN1, CNTNAP1, ENDOD1, SART1, STAT1, SEC63, LMNB1, VASH1, AS3MT, PSMB3, STING1, OGFR, BAG1, POMGNT2, MAPK8IP3, LSS, TNS1, TMEM70, SOD3, PPIL4, LARP7, RMND1, TALDO1, WDR45B, TMEM115, PGM2L1, TOM1, GPKOW, KTN1, TFB1M, BCAM, RRBP1, CPVL, FHOD1, ALCAM, CAND2, LMAN2, COMMD3, WFS1, BIN3, ITGA3, NPPA, HDHD5, CBX1, FHIP2A, ENO3, C1QBP, LMAN1, AHCYL2, SPTBN1, NUDT4B, STOM, ISCA1, EPHB3, PDLIM4, ITGA2, FUBP1, EIF2A, NAP1L4, SNW1, NAGK, SMCHD1, ERGIC3, TOP1, SCYL2, XPO5, MON2, FYCO1, RPS3, NIFK, PITRM1, SDHA, GAA, FAT3, COPS3, ENO2, NAA15, MTFP1, SKP1, SQSTM1, MARCKSL1, GTPBP4, SLC12A7, SLC37A3, IQGAP1, TXLNG, ABHD16A, PDIA4, ABHD10, A1BG, VDAC2, ISG15, MIMS2, DES, GGT1, RSF1, SEPTIN11, GRPEL1, AGAP3, DHRS4, TPBG, PTGFRN, ARPIN, ATP1A1, CNP, LRRFIP2, HNRNPLL, AIMP1, TADA2B, DNAJB11, MAVS, NAV1, TIMM21, TOMM34, PCYOX1, TBPL1, HSPH1, SCO2, PDLIM1, RNF123, EIF4A2, RIC8A, SERPINH1, PREB, MAPK3, FKBP10, ARFIP2, KIF2A, GNE, DIPK2A, PAFAH2, PLEKHA5, YTHDC1, RPL7A, RBPMS, SEC23IP, ATPAF1, NEBL, DPYSL2, NDUFA8, NAMPT, SUPT5H, TNNT2, RAB7A, USP4, FASTKD5, SLC25A12, CTNND1, SUN1, RBM39, CERT1, ANXA5, RPN2, CALR, CARS1, PARVA, TRRAP, RBM42, UBE3A, EZR, ITCH, CD63, ARVCF, ERLIN1, MAP1A, CCNK, SUGP2, LRBA, PEPD, HSP90B1, COX6C, GAP43, TXNDC9, MFN2, NME6, STBD1, PDLIM7, CCP110, SFXN1, DNAJC16, TUBB3, CAPN1, MYLK, SETD3, GNS, TMX3, VTA1, TARS2, CALCOCO1, YWHAH, ACLY, OVCA2, GDAP2, GPD1L, YBX3, RABL6, EXTL2, NDUFA7, YIPF5, TM7SF2, HAPLN1, SCP2, TP53I11, P4HA2, SRRT, NARS2, NDUFB9, GCLC, TRA2B, DDX24, CTNNB1, PAK2, MAOB, COL6A3, DENND5A, TMX1, KANK2, PBXIP1, NOS1AP, ACTB, CPQ, DPM3, MYO5A, SEL1L, RPS20, YWHAB, PSMA3, HSPD1, ABR, IVD, MRPL15, ZNF787, IDE, RGS3, YIF1A, NOC4L, KLHL13, IL1RAP, AFM, ANK2, ARL8B, GRIA1, ACP1, AP1M1, ACADM, P3H1, DCUN1D1, TNC, TMTC3, ACAA2, ITGA4, GALNT2, SRP14, RPP40, ECI2, MCCC2, RAE1, KLC1, MIPEP, GBE1, YY1, GCHFR, ATG4B, NHERF2, NDUFB4, ATP1B1, COQ9, ATP5MG, SEC24A, CIAO1, SRCIN1, PSMA4, NUP58, ALPK3, GFPT1, ABLIM1, SEC24D, COA6, STOML2, SLC7A5, DHX38, RAP1A, RAN, RCN1, OXA1L, SMG8, OCIAD1, ADI1, CDH13, DCPH1, RGP1, EIF4A3, PKP2, NAPG, SPATA20, TXNRD2, PCCA, TMLHE, GOLPH3, SVIL, MMP15, FAM114A1, NDUFA12, CCDC124, MLEC, APOBEC2, NDUFB7, KRT14, DPYSL3, MRPS21, MVP, ECE1, ALAS1, NFATC2, RRAS, THOC7, RHOG, MRPS24, ALDH1B1, FXR1, DCAF6, FITM2, ACTN4, MOGS, UBE2V1, ANXA1, MYOF, SAMM50, ATXN10, NADK2, DCLK2, P3H2, PRKAG1, HSDL1, PPP4R3A, NDUFV1, PYGM, EIF4G1, MTM1, NDUFS1, TXNDC5, POSTN, CACNA2D1, LCMT1, CAMK2B, DCAF8, CCT6A, NDUFS4, RSU1, NUBP1, CTSZ, MIEF1, FHOD3, EXOC7, MLIP, POLR2C, ARPC5, METTL2B, MYO18A, UCHL3, NECAP2, PLOD3, KLHL41, FGF12, ITGB1, USO1, KRT27, COPS7A, ADH5, PELO, AFDN, APH1A, STK11IP, EHD3, HNRNPH3, CFD, GPD2, AHNAK2, SPTAN1, SPCS2, FAM3C, PABPC4, COPB1, DYRK1A, SSBP1, TMED9, STAM2, UFD1, RAB5A, LETM1, SLC25A24, MYH11, SND1, ERP29, TRMT1, TBCD, WDR43, CLEC16A, NPNT, MYLK3, SUMO2, JUP, CCAR1, EMC2, DST, PRMT7, MRPL55, PPP1CC, PTRH1, RARS2, PATL1, FMR1, CTBS, EBNA1BP2, GSTK1, AHSG, TSC22D1, EPHX1, ALDH6A1, ACOT7, ANK3, MIMS1, FKBP7, NUP54, HK1, HSPB8, FANCM, ERLIN2, AP3B1, LMNA, MTAP, HECTD1, SYNPO, NDUFAF7, SELENOH, GDE1, ARFGEF1, VDAC3, SCCPDH, SMPD1, PDK1, DLST, PARD6B, ESYT1, RNF213, EMILIN2, ABHD12, HSPA9, ILF2, HECTD2, PRMT5, RYR1, DNM2, ME2, PPIB, URB1, DCXR, APOH, MYO1D, CSDE1, P4HA1, RPAP3, CDSN, RAB34, LMO7, ARMCX2, SPAG7, RPRD1A, DYSF, IMP3, STAU1, USP47, TAB2, NSUN2, SIPA1L2, UBASH3B, AIP, AKAP12, SSR4, ERP44, AGAP1, AGL, COL6A2, TNPO3, STRIP1, RPL35, DHX30, MAPRE1, CIRBP, NUDT19, WDFY1, PLEKHA7, NFKB1, DDX5, FLOT1, NDUFAF4, CSNK2A1, NDUFC2, PAXX, MYZAP, WARS1, CLP1, PRKCSH, FLYWCH2, NT5DC2, ZBTB24, RTN4IP1, ATP5F1C, BOLA2B, SLC25A1, ITGAV, LAMTOR1, ANKS1A, CSPG4, ATP6V0A1, RPL23A, CNOT12, GHITM, DCD, VAPA, TXNL1, PRPF19, STUB1, PYM1, MYH6, ATP5F1A, CLPB, GSS, PALM2AKAP2, BMS1, RNF7, PSAT1, SARS2, GDF10, LMNB2, SCPEP1, NSFL1C, FLNC, ATP6V1A, LGMN, NEXN, EML4, CAPG, MACROH2A2, PGM2, CDC50A, RPS21, MAP4, TUT4, NDUFA11, THNSL1, TF, CKAP4, MYL6, MRC2, CNPY3, STK39, BNIP3, USP28, NDUFB10, ROR2, RAVER2, MAN1A2, TGFBI, GALM, DNAJA2, CLCN5, PFN1, LPP, RHEB, PRORP, MVK, ETFB, STT3B, LMOD1, TOR1B, OSTC, TFIP11, PLGRKT, PTGR2, TRIP10, UBLCP1, TOMM22, CANX, FAF1, PECAM1, SYNCRIP, MAP1B, TUBA1C, CTTN, SRSF2, SH3KBP1, LLGL2, VEZF1, DPM1, PRDX5, ATP1A3, TCEA1, RPS8, PPP2R5D, TPCN1, HINT2, CLGN, SEC61A1, DTYMK, MYH9, EXOC6B, WDR26, NNT, CAND1, H1-4, PFKM, SPRY4, PSMD3, ARG2, PPP1R12B, NDUFA6, TES, PTPRS, PDIA3, NT5DC3, RRAGA, STYXL2, TRIM56, ADAMTS15, YBX1, HEATR5A, AKAP8, SRP72, CRNKL1, IMMT, IGBP1, RANBP3, SLC25A10, SNX8, MYL7, TNNI3, NKAP, MTARC2, ATP5F1E, CLCN3, REEP2, PLEKHM2, TANC1, RASAL2, ECHS1, PDLIM5, SUCLA2, EEA1, OSBPL8, TRIM72, POFUT1, CMBL, SPTLC1, EXOC8, PPARD, MSH2, MAGED1, CCDC50, UBR1, CDH2, H6PD, NAA40, UBE2I, ALDH7A1, APMAP, ABHD2, PSMB1, GTF3C4, SIN3A, GUCY1B1, PPP1R14C, ZNF638, DSG2, GSTP1, ATP11B, RBBP4, SLK, GLT8D1, ACTN1, F8A3, ACTA1, TOM1L2, SLIT3, SARNP, TIGAR, HSPB3, ARHGEF1, UTRN, YARS1, CHMP4A, EMC1, CBFB, PIGU, COLGALT1, PLS3, F10, RMND5A, ACSS2, PLOD2, TMF1, DCTN6, DENND5B, VCAN, PPP3CA, ADPRHL1, MCAT, NAT14, GIGYF2, PROS1, CAMK2A, HARS1, GGA2, GPR155, ITSN2, TFRC, MRRF, WASHC2A, EIF2AK2, DNAJB1, LPGAT1, ATP5ME, SRR, ALDOC, ABCB8, XIRP1, FAU, PPIP5K2, TEX264, SFXN3, ST3GAL1, SAR1A
Column: mmc2.xlsx-4A-Unnamed_1

Genes (718): LARP7, SIRT2, PLN, EIF2A, SSH2, DOCK11, DACT3, TXLNA, GPI, ACTA1, RBM4, RFTN1, USP8, TACC2, MTRES1, NELFE, SIPA1L2, SRSF11, SYNM, APC, MAP2K2, OGFR, MAGED2, FKBP4, FN1, HNRNPH1, HERC1, EIF4G3, TRIM25, CHAF1B, OXSR1, MDH1, PLPP7, CGNL1, XPC, FUNDC1, KALRN, MAP4, MYEF2, IRF2BP2, YAP1, STK10, ATXN2L, PSMD2, SNX24, LLGL2, SEPTIN5, SMC1A, HELZ, ADPRHL1, HMGA2, DNAJB6, TTN, CDK12, THOC2, SHROOM2, UBE2O, KLC2, NUMA1, ATP1A1, PHKA2, OSBPL8, PRKAB2, TMEM230, FXR2, EIF5, TOP2B, PNKP, FOXK1, HTT, PYGO2, SLC12A7, BCKDK, MTUS2, CDC42EP3, RECQL5, PTDSS2, DKC1, EDC4, MECP2, HID1, AFAP1, PRKRA, SH3PXD2A, XIRP1, HNRNPD, GSK3B, CAAP1, BAZ1B, BIN1, NEBL, SON, CDK17, STIM1, PCM1, HDAC1, NUFIP2, STAU2, ARVCF, ANKS1A, TEX264, YBX3, BRAF, ARHGAP12, DIDO1, KANK1, CNOT2, HDGF, UBE4B, DNAJC5, PPP2R3A, RSL1D1, ADD3, WDR26, PAWR, PUM2, NES, GRIPAP1, CHLSN, PML, TBC1D22A, CRK, SERINC1, IGF2BP2, PCYT1A, KCTD12, SCAF8, TMF1, HUWE1, SYNPO2, CEP170B, LSM14A, CACNB2, HNRNPA1, ENAH, RRAS2, MICALL1, CLASP2, FAM169A, TJP1, ABI2, CTNNA1, WDR55, NFATC2, CHAMP1, PPP1R12A, VPS50, FKBP15, CALU, PCBP1, ITSN1, CAVIN1, TBC1D15, CBARP, SLC12A4, EPB41L3, ZNF609, SMTNL2, MEF2A, TP53BP1, DOCK7, RPL22L1, SAFB, MACROH2A2, CIRSR, ATG9A, OPTN, FHOD3, BAG6, MARK2, ALDOA, PACS1, HDLBP, KHSRP, SEC31A, USP5, CNOT12, GNL1, CDK13, MIB2, ASMTL, TLN2, RAB11FIP1, HNRNPUL2, ZFYVE19, DBNL, LUZP1, SVIL, OTUD7B, SNIP1, ANK3, SEC61B, VIRMA, ARPC1B, ALKBH5, MFF, SF3A1, RNF20, WIPI2, ARHGEF6, CCDC9, TPD52L2, DSP, STK3, DDX21, MTMR1, FXR1, SEPTIN2, ABLIM1, YWHAQ, CACNA1C, HSPB7, SRSF2, NDRG3, CANX, FIP1L1, PCBP2, WDR20, PRKAR1A, HEXIM2, BSG, CCDC6, HSPB3, EPPK1, LMOD2, RALGAPA1, EHD2, RIF1, PLCL2, NSUN2, POPDC1, PRKACA, ATP2B4, USP47, NMT1, CBX5, GBF1, LRRFIP2, ACIN1, SAMD4A, PWP1, BCLAF1, OBSCN, AGFG1, DHCR7, NAV2, KHDRBS1, FXYD1, IRF2BPL, RPS3A, SMIM13, CERS2, AMPD2, SRSF1, IL1RAP, PLCD3, LEMD2, RSRC2, RBMX2, BAG3, SLK, NUCKS1, AKAP11, VCAN, FLNC, RIPOR2, KAT7, SACK1H, PRKAR2A, RALGAPB, MON1A, LMNA, COPB2, AFDN, PKP2, IGF2BP1, ARHGEF10, NOP58, RBM39, PRKAR2B, EIF3B, ARL6IP4, HNRNPC, NUCLEOLIN, ACTN2, AAK1, RANBP2, RER1, PHRF1, SLC26A6, NEXN, POPDC2, DTX3L, TBC1D4, HRC, BRF1, MAP2, TCEAL3, BNIP2, ZC3H18, NEDD4L, DBN1, TPM1, FUBP1, PDAP1, SLC2A4, CCNY, EVL, MAPT, SSB, SSRP1, CTAGE15, SPEG, PALM2AKAP2, STBD1, DYNC1I2, JPH2, HDGFL2, TMPO, ATP2B1, EIF2B5, ITGA5, ARHGAP1, PALLD, AQP1, CAMK2D, RSF1, ZRANB2, TNS1, GPN1, RBM25, USP7, GAB2, ASAP2, TSC2, PPP1R12B, DENR, FARP1, GAPVD1, TRAFD1, ARID3A, NFIA, CAMSAP2, CEP170, MYOM1, PRRC2C, KIDINS220, ATP6V0A2, PLEKHA5, REPS1, PGM5, VPS4B, PXN, TANC1, CHCHD3, PSMA3, G3BP2, CCDC9B, LEO1, MCM2, SLAIN2, MYH7, RTN4, YBX1, PLEKHA7, RBMX, HECW2, PI4KB, PTDSS1, TOMM70, PLEKHA6, SYNPO2L, TP53I11, ZNF326, UGP2, EIF4G2, ANK2, SNTA1, SERBP1, SF3B2, NUDCD3, TMEM245, ATRX, TRIP12, GPATCH8, XRN2, LDB3, SPHKAP, THRAP3, STRIP1, NRDC, CBX3, GPS1, CARMIL1, ABCC1, PLEKHA2, NDRG1, DYNC1LI2, KRT8, TMEM40, AHNAK, RETREG3, MBOAT2, PLCL1, ZYX, SCRIB, RBM33, HMGN4, IRF2BP1, ACSS2, GAB1, ATP2A2, NEMF, SYNE1, MYBPC3, GIT1, CTNNB1, RBM5, NUP98, RALY, RGS12, GOLGA4, ABCF1, SH3KBP1, TRIM56, EIF3C, KRT14, PPP6R3, RPS3, PI4K2A, JPT1, EP300, PARVA, RAB11FIP5, PKM, LGALS3BP, NCOR1, PTGES3, BAD, URI1, LAMB1, WFS1, COIL, PHACTR4, PIEZO1, PARD3, PRKDC, GIGYF2, MYL2, UBAP2L, MYCBP2, DOCK9, SRRM2, NAV1, CASK, CTNNA3, TNIK, KRT27, WAPL, EIF3G, TGOLN2, CAV1, VASP, CRMP1, NPM1, PGM3, SNRNP70, OSBP, TMX1, SHROOM4, TAOK3, TRPT1, BCKDHA, PGAM1, INF2, SEC62, MORC2, AKT1, DENND4C, PDLIM4, MAP4K4, NRBP2, MAST2, RCSD1, PRKAG2, STUB1, GPRC5C, CLDN6, APOBEC2, KLC4, OCIAD1, CDC42BPB, PURB, PDHA1, MVB12A, VCPIP1, STK26, ARHGAP45, MYO18A, MYLK3, MIEF1, USP10, NEK7, F11R, RYR2, MAP1A, RBM6, EIF4B, SLC4A1AP, DCAF8, DLG1, PHKB, RCOR1, EIF5B, PNISR, NACA, EPRS1, SRRT, CTNND2, ABL2, PELP1, GAPDH, TMEM163, SORBS3, DYNC1H1, SRRM1, PGRMC1, STYXL2, FBXO41, SLC8A1, SORBS2, PPFIBP1, IGF2R, EPS15L1, HNRNPK, CERT1, ATP8A1, PRICKLE2, UPF1, ZC3H13, PRKAA1, PGM1, GIT2, TOR1AIP1, PKN2, DHX30, ARHGAP17, ETFA, PRRC2A, GANAB, SPINDOC, MLIP, CCDC86, RAD23A, CTPS1, EDC3, CLASP1, TSC1, AHSG, NEFM, EEF1D, ARMCX3, TJP2, HSP90AB1, MAP7D1, CPNE3, LRRFIP1, REEP1, GREM1, CASC3, COPS3, KIF21A, SORT1, SPTBN1, CRKL, SNRNP200, RETREG2, GGT7, IRS2, ALS2, ENTREP1, ZC3H14, TRIP10, HSPH1, SFSWAP, PRKAB1, C1orf198, CAP2, FAM53B, MAF1, BCOR, HSF1, DST, AKAP13, TSC22D3, MAP1B, RBM10, RERE, LARP1, FNDC3B, SYNPO, CRIP2, ARHGEF11, DYRK1A, TCOF1, SCYL1, GTF3C3, WNK1, PHLDB2, RRP12, MYO9B, CTTN, TANC2, CEBPZ, NRBP1, SLC9A1, ADCY6, HSPD1, RSRC1, MACF1, VCL, PKP4, VAPB, MYPN, STOML2, RRAGC, LMOD1, WDR44, TPM2, RRBP1, RASAL2, TRIM3, RBM15, STRN, LARP4B, RPLP2, TRIM28, PPP1R7, PCNP, RNPC3, AHNAK2, NAP1L4, HDAC4, PLEC, VIM, PA2G4, ARFGAP2, USP24, PDPK1, ZMYM4, ARHGEF16, MAPK14, STK11IP, DLGAP4, PDS5B, SEPTIN9, SLTM, WDR77, PROX1, TEX2, ZC3HC1, NHSL3, DTD1, HSP90AA1, PPAN, TTLL12, SETD1A, PEX1, XPO4, LMO7, DMD, RMDN3, STX1B, BRD3, EPN2, PRKCA, CTNND1, CALD1, DPYSL3, MYOZ2, TFIP11, DYRK2, GOLGA1, SSH1, NOP56, KIF13A, RNF31, NEK9, UBR4, KRT1, DYNC1LI1, CSRP3, KIF1A, RBM8A, GLCCI1, G3BP1, SQSTM1, ARAF, SCN5A, ATE1, NDRG2, DDX24, TNNI1, MAPK8IP3, ADD1, SGPP1, HNRNPA3, ZNF608, MYH10, MYO18B, ERCC5, RBM17, KTN1, RAB12, ARID1A, MAP1S, EGLN1, RBM20
Column: mmc2.xlsx-5A-Unnamed_2; mmc2.xlsx-5B-Unnamed_1

Genes (40): AHSG, NUCKS1, MAP7D1, STIM1, PALM2AKAP2, CTTN, WDR44, FIP1L1, PGRMC1, SRRM2, NES, PRKAR2A, ATE1, DBN1, CNOT12, ATRX, PNISR, MAP4, LMO7, MTRES1, PDHA1, SYNPO2L, FAM53B, PXN, AKAP13, PKP2, KIDINS220, GOLGA4, SORBS2, PUM2, NSUN2, PLN, PRKCA, DYNC1LI1, FKBP15, MYO18A, AHNAK, MECP2, MAP1B, G3BP1
Column: mmc2.xlsx-5C-Unnamed_1

Paper: PMC11708310
